Source: Rummagene, which extracts columns of genes from supplementary tables. Genes are given as human symbols even where the study used another organism, and not in the table's order.

Genes (21): CDKN2D CLDN15 DDAH2 DOCK7 FADS1 GNAI3 GRINA GSTM4 HLA-DQB1 HSPA6 MARCHF6 MICA MKRN2 NECTIN2 NSMAF OASL PARP10 PSRC1 SLC44A2 TBKBP1 TMED4
Column: v1.xml-Table_3-Name

Paper: PMC10557939
